Gene lists read by software from the paper's tables and supplementary files (Rummagene). Names were converted to human gene symbols, whatever the organism studied; row order is not kept.

Genes (11): CCL3, CCL4, CCL5, CCL7, CXCL10, CXCL8, CXCL9, IL10, IL6R, MIF, TNFSF10
Column: DataSheet1.docx-2-Cytokine

Genes (11): CCL3, CCL4, CCL5, CCL7, CXCL10, CXCL8, HGF, IL10, IL9, MIF, TNFSF10
Column: DataSheet1.docx-3-Cytokine

Genes (7): CCL3, CCL7, CXCL10, CXCL8, CXCL9, MIF, TNFSF10
Column: DataSheet1.docx-4-Cytokine

Genes (28): CCL11, CCL2, CCL27, CCL4, CCL5, CCL7, CXCL1, CXCL10, CXCL12, CXCL8, CXCL9, HGF, IL10, IL13, IL15, IL17A, IL18, IL2, IL3, IL4, IL6, IL6R, IL7, IL9, KITLG, LIF, MIF, TNFSF10
Column: DataSheet1.docx-5-Cytokine

Genes (17): CCL11, CCL2, CCL3, CCL4, CCL7, CXCL1, CXCL12, CXCL8, HGF, IL15, IL17A, IL2, IL4, IL6R, IL7, LIF, TNFSF10
Column: DataSheet1.docx-7-Cytokine

Genes (12): CCL27, CCL5, CXCL10, CXCL9, IL10, IL13, IL18, IL3, IL6, IL9, KITLG, MIF
Column: DataSheet1.docx-8-Cytokine

Genes (10): CCL2, CCL5, CXCL8, IL13, IL15, IL17A, IL2, IL3, IL6, TNFSF10
Column: DataSheet1.docx-9-Cytokine

Genes (19): CCL11, CCL27, CCL3, CCL4, CCL7, CXCL1, CXCL10, CXCL12, CXCL9, HGF, IL10, IL18, IL4, IL6R, IL7, IL9, KITLG, LIF, MIF
Column: DataSheet1.docx-10-Cytokine

Genes (26): CCL2, CCL27, CCL3, CCL4, CCL5, CCL7, CXCL1, CXCL10, CXCL12, CXCL8, CXCL9, HGF, IL13, IL15, IL17A, IL18, IL2, IL3, IL4, IL6, IL6R, IL7, IL9, KITLG, LIF, TNFSF10
Column: DataSheet1.docx-11-Cytokine

Genes (19): CCL11, CCL2, CCL27, CCL3, CCL4, CCL7, CXCL1, CXCL10, CXCL12, CXCL8, CXCL9, IL10, IL13, IL17A, IL18, IL2, IL4, KITLG, LIF
Column: DataSheet1.docx-13-Cytokine

Genes (10): CCL5, HGF, IL15, IL3, IL6, IL6R, IL7, IL9, MIF, TNFSF10
Column: DataSheet1.docx-14-Cytokine

Genes (9): CCL2, CCL3, CXCL10, IL10, IL13, IL15, IL17A, LIF, MIF
Column: DataSheet1.docx-15-Cytokine

Genes (20): CCL11, CCL27, CCL4, CCL5, CCL7, CXCL1, CXCL12, CXCL8, CXCL9, HGF, IL18, IL2, IL3, IL4, IL6, IL6R, IL7, IL9, KITLG, TNFSF10
Column: DataSheet1.docx-16-Cytokine

Genes (27): CCL11, CCL2, CCL27, CCL3, CCL4, CCL5, CCL7, CXCL1, CXCL10, CXCL12, CXCL9, HGF, IL10, IL13, IL15, IL17A, IL18, IL2, IL3, IL4, IL6R, IL7, IL9, KITLG, LIF, MIF, TNFSF10
Column: DataSheet1.docx-17-Cytokine

Genes (19): CCL11, CCL2, CCL3, CCL7, CXCL1, CXCL12, CXCL8, HGF, IL10, IL13, IL15, IL17A, IL2, IL3, IL4, IL7, KITLG, MIF, TNFSF10
Column: DataSheet1.docx-19-Cytokine

Genes (10): CCL27, CCL4, CCL5, CXCL10, CXCL9, IL18, IL6, IL6R, IL9, LIF
Column: DataSheet1.docx-20-Cytokine

Genes (10): CCL2, CCL4, CXCL12, CXCL8, IL10, IL15, IL2, IL7, KITLG, MIF
Column: DataSheet1.docx-21-Cytokine

Genes (19): CCL11, CCL27, CCL3, CCL5, CCL7, CXCL1, CXCL10, CXCL9, HGF, IL13, IL17A, IL18, IL3, IL4, IL6, IL6R, IL9, LIF, TNFSF10
Column: DataSheet1.docx-22-Cytokine

Genes (24): CCL11, CCL27, CCL3, CCL4, CCL5, CCL7, CXCL1, CXCL8, CXCL9, HGF, IL10, IL13, IL15, IL17A, IL18, IL3, IL4, IL6, IL7, IL9, KITLG, LIF, MIF, TNFSF10
Column: DataSheet1.docx-23-Cytokine

Genes (5): CCL2, CXCL10, CXCL12, IL2, IL6R
Column: DataSheet1.docx-24-Cytokine

Paper: PMC13752185
